Source: Rummagene, which extracts columns of genes from supplementary tables. Genes are given as human symbols even where the study used another organism, and not in the table's order.

Genes (2317): ASAH1 EIF6 RRBP1 ZNF789 VPS50 ZNF250 ARHGAP27 SH2D6 ZNF34 ILRUN HYPK DIPK1B MAFA DOHH NFKBIA CTXN1 DOP1B ATXN1L PASK MVD RNF34 NOC2L WDR38 KCNAB2 INPP5B EIF2AK3 FCHSD1 PPP1R16A ANAPC2 EIF4G2 BCKDHA COPS5 ARL5A RNF213 CDC25C BTD AMD1 DNAJB14 CCDC107 FTL NMNAT1 ZBTB45 TPM1 DEAF1 AGBL5 ZNF697 EGLN2 ZFP30 PDCD6IP RAD23B H1-3 CIB1 PPP1R8 HAUS2 OGA SYF2 RICTOR LOC391322 ZC3H7A POLD1 SRRT ATL2 CALM2 QSER1 CPSF7 BNIP2 GADD45B SLC35B1 FZD2 ITPRIP SNX11 MTHFS RSAD1 TPRA1 FADS2 FERMT3 JMJD6 NDUFAF6 SLC12A6 BRPF1 MLLT11 GALE TNFSF9 ENO1 FN3K SPDYC SLC25A13 DCK MGST2 RPL3 ADPRM NAA60 CHCHD1 ZBTB21 BCAR3 IL15RA ELOB TNIK VARS1 TAGLN2 PCSK7 MRGBP NECAP1 SCO2 DIAPH1 KLF11 YBEY FLNC MFSD2B CORO7 VPS54 KANSL1 RSRC2 HIPK3 CMPK2 CCDC47 NXPH3 PLPP6 SIK3 DEGS1 FGFR1OP2 CLTC H2AC20 PIP4K2C BEND6 GSTK1 ARL6IP4 EPB41L5 TNFAIP8 ANKLE2 ANKRD17 ATMIN KRT8 TOMM6 TMEM128 RBM14-RBM4 TARDBP SAMD4A SRP14 MDM2 FEN1 NDUFAF1 UGDH ATP5F1C SOCS2 CHMP2A KAZALD1 ASB6 CNOT10 DNPH1 BAZ2A DDIT3 COA5 GNG5 PPP6R1 ATF4 PRIM2 RRP1B KHK TIPARP NME3 BRWD1 RITA1 LZTS2 MFSD8 ALAD CAPN7 IBA57 CHEK1 FAAP20 NIPBL MTHFD2L PCBD2 VMA22 ELP2 PPP1R10 KPNA4 OARD1 ANTKMT USF1 TDRD3 NVL RAD23A UNK BCAT2 DMTF1 SCAND1 CPQ LOC728743 UTP25 PRELID2 DIDO1 PROCA1 KNSTRN H4C8 ARMC10 PGAP2 CHD9 ANKS1A SUMO3 UBL7 ICA1 TRIB3 NFAT5 TMEM59 SLC67A2 ZNF274 UBXN2A PRR7 NIP7 TUBB2A RNF8 CFAP418 MIEN1 CSPP1 PSMD6 AGPAT3 ZFC3H1 COQ10A ROM1 CORO1B ANTXR2 BTG2 CREM MTHFD1L RBBP5 CEP250 USO1 NUP133 ATAD2 H4C4 METAP1D EIF2S3 ZBTB12 IPO13 MCRS1 SAXO1 MYO18A PHF20L1 SLC35B2 NSFL1C CEP63 DPH6 NARF WDR89 MCCC2 MAP1LC3B SPPL2A NBAS ZW10 CD2BP2 CCDC97 ELP6 ATP5F1E NRDC HNRNPK RBM33 BCL7B DDX46 KIAA1328 R3HDM2 EIF4A2 NLRX1 FNTA NOCT MRM2 PIEZO1 DNAAF10 USP1 H2BC15 RGS20 SLC39A13 UNC45A PPP4C EME2 HRAS ISY1 NAE1 WASHC4 PGD CPSF2 RMND5B CBX3 USP21 VPS52 USP25 TANGO6 NDUFA3 STARD10 EIF2B4 WDR73 OGDHL TBXAS1 SCYL3 TMEM69 DNLZ RHOC PDIA3 INAFM1 ZFP69B MYO7A RABIF ALOXE3 PIP4K2A RBBP4 H4C12 RPL8 RNF141 HIPK1 INTS8 NYAP1 LGR6 MVB12A DDX6 PHKA2 DELE1 ZNF25 BORCS5 MAP1S DPY19L4 HNRNPF LIMA1 WDR1 MTMR4 TUT4 EEF2K NUBP2 KRABD2 KCNH1 OXSR1 TBC1D22B EPC1 TAF3 MCEE PITHD1 SLC43A2 SRPK1 SPHK2 MRPL39 MED25 MED7 ZNF513 ZNF623 SUPT6H EGLN3 SEC16A ZDHHC14 TAF1D CILK1 MOB4 DTWD2 PLLP GNAI3 AMZ2 SEC31A SNX13 CAMK1 CUL9 STX16 PTTG1IP CMC2 SKP1 SPC25 NELFB GFPT1 KLF13 ZBTB7B ZNF264 NMU NKIRAS2 COIL CLCNKB NDUFA6 ST3GAL3 UBR1 SLX9 NKAPD1 ACIN1 EIF3G MICB SNAPIN SH3GLB1 ZBTB18 C14orf93 MAU2 NUDT9 TRIM65 APRT NCOA4 RPS8 ACP2 PLK3 EHBP1L1 FAM219B FLII HELQ CHCHD5 PFDN4 ERP29 RBM34 LIAS PHRF1 RETSAT PHACTR4 ANAPC5 HYCC1 RPL37 UBL4A PLEKHO1 TAB2 CARMIL2 FBRS SH3BGR TPRKB ROGDI COPG2 METTL26 TOR1AIP2 CHAF1B TACO1 ZC3H10 TP53I3 NGLY1 CCSER2 TAGAP VIRMA USP28 BYSL MAZ USE1 OSGIN1 OIP5 NUDT8 UBAP2 HSPA9 UBA1 POLR2C RAP1GDS1 TROAP FNIP2 FKBP5 PHPT1 TNIP2 SIX5 ISL2 TBC1D2 MRPL28 DHX30 ACTR1B MRPS2 TBXA2R NPC1 PYGO2 SPPL3 FAM117B IFT56 PDCD2L DNAJC7 TMEM167B SETD9 HAPSTR1 VPS26A FRG1 SYDE2 ANKRD63 GABPB2 UNC50 MAP3K3 MAPK9 VASP RBBP6 USP7 MDP1 HADH STOM H3C1 REXO1 ARHGAP4 HES4 GNB1 SF3A3 ZFAND2B H4C2 PYM1 SRA1 PPM1A NPM3 GRB2 TRAPPC3 LMBR1 SLC22A5 PEX12 SLC35E2B DPY19L1 UGP2 RNF6 SMARCD2 IGHMBP2 UBE3A NUDCD2 TPCN1 CAPRIN1 FOXJ3 MRPS12 PRDM10 KLF3 GTF3C2 SNAPC5 PAICS SLC37A4 USP3 SLC35E3 CMTR2 BCL2L12 EFCAB14 CABLES2 SLC35F6 COP1 RAB40C SQSTM1 DEF6 APBA3 MTF2 LUC7L3 ZBED8L AKR1A1 UCHL3 RPN2 NTMT1 ZNF574 PI4K2B PDE4A FUCA1 YJU2B AJUBA CNOT11 HECTD2 STAG2 FBXO48 EIF3B LRRC59 MDM4 PARP16 SYCE3 PARP14 LSM7 STX10 FAM3C TTLL7 JMJD4 SNRPD1 TRMT1L SLC33A2 VPS9D1 SYT3 NOM1 PI4KB TRAP1 GNPDA1 NUP88 DTL ALDH3B1 ORC5 FANCA IDE NUMBL BROX SEC22C AUNIP NDUFAF3 SOX12 DRC8 CARS1 EEF1G MAP3K5 CUL2 CDC7 TRIM25 BBS5 FBXO5 SACM1L CYB5D2 SCAMP3 MLEC ATR AHCTF1 USP32 AUP1 CCT5 SMIM1 ACBD6 EIF3A MSL2 SBNO2 ZNF32 CTNNAL1 MAN2C1 PEX13 GDPD5 CDCA5 KCTD7 RPL36 SANBR SAMD1 NUDT22 TIMCC ECI1 SHARPIN EXOC2 RFX1 DPP9 IGF2R SMARCC2 JAK1 GPATCH2L APEX1 MYL6B SEC24C CARD8 NUDCD3 ARF6 EBP TMED7-TICAM2 CCM2 KDM1B USP34 TSC22D1 STX5 CD164 ZNF350 DCTD MICA EP300 SLC2A13 PPP1R14A ZER1 ING3 RGS10 ZNF639 PIK3C2A SRM HPD ADSS2 BAZ1B ATP6V1H ZCCHC4 CCDC136 BLTP3A HTR7 ID2 RPL12 MCOLN1 THOC6 MKLN1 THOC1 LRCH4 TARS2 B3GALT4 SDE2 MTBP TMEM68 ACTMAP COX20 MAPKAPK5 TM7SF3 XYLT2 EEF1E1 TTI2 ZNF7 CLTB RARA NFKB2 METTL18 LSM5 C6orf120 KLHL12 PRPF38A LYPLA1 ARID1B ATG10 MUC1 MYNN MRPS7 CAMSAP2 LEPROT STX3 LRRC37B HTATIP2 GK5 LPCAT4 PSTPIP2 MAML3 EXOSC6 SYNJ1 CAP1 RIT1 ZC3H14 HDAC1 CITED2 SNRK RPL19 COMT PDE8A CIB2 CCDC117 CUL1 ZFP64 ZDHHC8 DARS2 NDC80 FBXL17 AGO3 INO80D SERPINH1 POLR2E TRAPPC10 PPIH SMG8 LRP10 PMPCB TBC1D13 FTH1 DIABLO PLCD3 HUS1 IDI1 PSMC3IP RAB3IP VEGFA MSH4 ADARB1 SCFD1 NDUFA10 MRPS11 ANAPC13 AMDHD2 RAB24 RXRB ZNF84 GADD45GIP1 C16orf95 REPIN1 NACA CD320 PLCG1 PPIL1 PRSS21 SECISBP2 UBR5 WAC PLPBP CENPF FLOT1 LMTK2 B4GALNT1 RBM15 HMGB2 NAPEPLD UBXN8 NAT10 AKAP19 MAK H2AC16 KMT2C C19orf73 ZNF197 ACOX1 ENO3 IDUA PAXIP1 RPLP0 RTN4 TSLIG1 PHF1 ANKRD10 REPS1 ACOT7 BCDIN3D ZNF843 SRI ANXA4 HELZ EIF1AD MTOR LZTS3 DISP3 NBR1 PSMA4 PIERCE1 FMC1-LUC7L2 GPR3 SCRN3 RCC2 RNF139 RC3H2 AP1AR CMTM4 CLEC16A FUBP1 BICRA CNKSR3 ZNF582 DNAJC21 BAIAP2 PBX2 RNFT1 BET1L ARHGEF12 RAP2B SYCE2 RPS6KC1 ZNF706 RNF44 AZI2 AXDND1 EIF2S2 SLC25A28 ING1 FABP3 RPL23 HERC1 PPP3CB FIRRM TMEM134 ILF2 POMGNT1 DCAKD PHAX ZNF398 MOB1A KLHL21 RBM39 PTPA KIF3C TAF15 PNMT QSOX1 ATP5IF1 SERPINB6 DHPS PPP6R3 CSE1L ARK2N NET1 MTA2 ZSCAN9 NDUFS4 RPS3 CEBPA EMC7 LEMD3 CDC20 KAT5 RIOK3 UIMC1 CEP135 WASL WDR5 NUSAP1 PTP4A2 GZF1 VPS72 SCAF8 SERP1 RNF41 ATG3 GLUL LTBP2 BACH1 IST1 FBXO28 ULK1 GANC OSTM1 LTV1 SNAP23 BCLAF1 ZNF768 HSDL1 ABCF3 GSE1 DSTYK SLC3A2 LTN1 MTFR1L NUMB H2AC8 LGI4 HBS1L STX7 FBXO8 ACAA2 FLAD1 RFX3 TAF11 SCAMP1 ZNF239 NADK2 RPS10 VAC14 RIPK2 HS1BP3 MAD2L2 TCHP GABARAPL2 NDUFB7 IL6ST CNOT12 IFFO2 TPI1 PCTP KLHDC10 TASOR SLC9A1 GALNT10 ZBTB10 GAS2L1 EFHD2 HEATR1 LNPEP CCDC77 CAPZA1 NICN1 ATG9A BANP ESCO1 CCDC18 HMGCS1 BMP1 RPF1 NCBP3 SUPT7L SLC71A1 MSANTD2 PTPRU MRPL27 ITPKC B2M ANLN FAM241B UBAP1 WDR76 PSMD9 FYTTD1 CNIH2 SIPA1 RPL9 GGA2 RUNDC1 H4C5 OCRL TUBA4B BCAP29 CDC5L MLLT10 ELP1 SNRNP40 KLHL11 ITPR1 DIPK1A COX5B DRG1 MTRFR TMF1 ZSCAN25 GCN1 EGR1 ANKRD49 AMH ABHD16A POLR2H PDK1 NUP160 NDUFA7 MAPKBP1 NRAS MIDN BPHL ING5 WBP2 ACOT13 SLC29A3 PUF60 CEP350 AGBL2 NCKIPSD CLCN7 HMX3 TRNAU1AP MAN2A2 CD68 RPL14 COA6 GXYLT1 SLC41A1 RALGDS TBX6 EFHC1 CCN1 ANKRD37 RGS9 STK11IP RBM19 ZNF202 RCOR3 MDH1 RANBP3 POLE3 KANK2 RRAS ANK1 NSMCE3 NR3C1 UBE2G2 BAMBI MIA3 ZSCAN12 ASCC1 TNFRSF10A NCAPD3 PSRC1 ZFX SIRT5 FIZ1 OSR2 HMGCR POLH TAP2 MAP3K4 LLGL2 PDF LRRC37A3 SEC61A2 PRDM4 RSF1 KDM4B LOC102725191 NUDT17 ERMARD G3BP2 PMS2 SP7 SLC25A4 POLR2L TMEM41A PFDN6 CCNE2 USP54 NDUFAB1 RPSA MEMO1 FDX2 DSN1 ATAD3A SUPT3H DHRS13 LAMTOR5 RIC8A NDUFA2 PFKFB3 SPRYD4 EML2 XTBD1 TADA1 ITGA5 FNIP1 AASDH SINHCAF OGT LRIG2 EEF1A1 EPHB3 LMNA LTA4H IQCC TMSB4X DDX50 NFIL3 ZNF544 CDC42BPG NT5DC2 CCSAP NSD3 WDR6 PACS1 CGB7 TMEM230 MTMR6 H2AC25 TCAF1 AKTIP TMEM50A RPS14 INTS1 SEMA4B PDAP1 SREK1 VPS13B KHDC4 ZNF526 ZNF580 THUMPD3 C9orf40 STX17 HSPD1 CPEB1 BLTP3B PLEKHG2 VEZF1 AP5S1 ATP8B3 YARS1 CORO1C USP30 CD55 ARL6IP1 SLC26A6 TAL1 HMGB1 EXT2 HMGN2 CAPZB SP2 LATS1 SLC35A4 PRMT5 SSBP2 ERMP1 SZT2 DDX3X GLYR1 PLS1 ZNF664 ATXN2L ERF ZNF106 DCAF10 PSMC4 CISH INTS5 UBE2A ZNF428 JUNB KBTBD2 LMAN2L RFXANK RRP36 TNPO1 MIER2 U2AF1L4 GNB2 LPCAT3 TBL3 TSEN15 ZNF74 PARN RNF169 PEF1 TP53BP2 SLC7A6 MATR3 LRRC41 ZNF322 HERC4 TMEM267 LNPK TXNIP MAD1L1 RACK1 TMEM185B ZNF487 H2AC12 PIGC TIFA PPP1R12A GPR160 SNUPN VPS36 LRRFIP2 KHDC1 USP38 DCTN4 CASS4 ATP6V1G1 DRAP1 ANKRD52 NFE2L3 H2AC4 DPP3 ANKRD36 ZNF425 URM1 RPS6KA5 ASPH HSD17B8 H2BC21 AGO1 CPSF4 SOD2 AHCY TATDN3 DDX21 MIEF2 MAF1 TFAM TCEA1 DHRS3 MPHOSPH10 AKAP8 BRI3BP CDK1 DNAJB4 HSPA6 VPS37C CBFA2T2 ZKSCAN8 RRP15 KLC1 PLEKHA3 ARHGAP5 RAD1 GSDMD PPFIA3 CAND2 DDA1 SYVN1 UBE2L6 ZSWIM4 NR1H3 MOCOS ATAT1 NDUFA9 LBR FAM227A SMG9 STK3 H2AZ2 ENOSF1 GAPVD1 PLEKHG4 APH1B PUM2 TMEM25 CLTCL1 DOLK CCT6A CDKL3 KDM3B ECE1 ATP5PD ZSCAN31 CCNT1 TM7SF2 ANGEL2 PWP2 CHAF1A PRKCQ CAPN1 MATCAP2 TADA3 RSRP1 SAE1 TRPC4AP CHIC2 PHF13 ESYT1 ZMYM4 RAD50 NDUFB10 AIG1 NIT1 ZBTB34 FAM91A1 MAP4K3 RIF1 TMEM120B MAN1A2 LARP1B ZNF213 TTI1 PLTP LDLR HADHB GALNT2 RHOF PNRC2 GTF3C4 YTHDF3 P4HA2 ZNF564 MACROH2A1 ADO CASP6 NEURL2 NDRG1 IBTK UBN2 RAB33B DUT SSH2 FAM13A YWHAZ AARS1 SAV1 HNRNPUL1 CORO2A NAF1 ANO10 LRRC42 IRGQ TRA2A FLVCR1 YWHAG EXD1 ZNF343 ZNF143 TP53RK PANK2 MISO1 WEE1 ATP6V1C1 RHBDL1 ATP5MC3 PSMC5 PSME3 TJP1 WDR48 EEF1D CDC42BPA POU2F1 MLX REXO4 ADNP NSRP1 TONSL PCK2 C19orf47 PRELID1 MOB3A FKBP2 GRHPR TSC1 LSM8 UBE2J1 GATAD1 DXO SUMF2 TOE1 TEAD3 ZNF558 ATP5MF TPGS1 FAM174C CASP3 ZC3HC1 INTS12 PIAS3 MTF1 GCH1 ZNF584 NOSIP SRSF3 NOL11 RBM28 VPS28 ITGAV PIK3R3 WRAP53 ARFGAP2 BMF DMAC2L RPL26 ZNF184 TMEM60 CTHRC1 ELOVL7 TNPO3 PITX1 PSME3IP1 POFUT4 DPM1 UBB ZFP1 LACTB2 IER5L TMEM165 IMPA2 H4C1 GSK3B AGTRAP ATP6V0B HP1BP3 RPL10A MAPK6 PAIP1 ODC1 RAB3IL1 MPLKIP PAFAH2 AURKAIP1 EFCAB12 BRF2 FUT1 PIGV HLCS LPIN3 DENND6A CPSF1 TPD52L1 RMC1 SLC33A1 CHUK ZNF684 S100PBP METTL23 GOT2 FBXO22 PTPN9 NIPAL3 VAMP4 INO80C GATC BSCL2 ARHGEF25 FBXW9 CCNE1 GINM1 DLD DYNLT2 MOCS2 SURF4 MZT2B TADA2A MRPL14 CAPNS1 HAGH ORMDL1 PRKRIP1 ARL4A CLN8 TPT1 DQX1 FBXL20 TLCD4 BFAR ATPSCKMT SMIM29 HEXB CDC42SE1 GOLGA8B ADRM1 CYP51A1 BRPF3 CXCL1 SAMD8 TMEM44 PLCB3 TRAPPC2L EPC2 CADM2 ZCWPW1 UBXN6 BMPR1A TOM1 UFL1 RPL11 LIMD1 ST8SIA6 BICD2 FBXO31 PRR3 DIP2A GLB1 TLE3 RPL22 ZNF517 PHTF1 ZNF326 ARHGAP26 INTS14 ASF1A LASP1 UBR3 CAPN10 ADIPOR1 TSPOAP1 MED23 OTUD7B POLG2 UNC119 PAXX SSBP3 MEF2A C6orf62 DEDD NSUN2 GRAMD2A ZNF821 RELN DMAP1 SRF EZH2 TMEM187 DNAJB1 GARRE1 PNKP GATAD2A KNL1 ZNF512 RNF181 ABHD18 MTFR2 CCDC69 CNOT7 ZNF77 ITSN2 MTMR2 EGFL7 PTDSS1 RALA KHNYN CCNT2 VTI1A H4C3 RPS6KA4 C1QL4 C7orf25 TOB1 KIF13A PKP3 CFAP97 CIPC APIP PTBP2 SCAND3 SLC25A33 XRCC2 DDX5 MSL1 HDAC7 PPP1R13L TCP11L1 TNK2 CISD3 VPS33A KAT6A H2AC17 ARID3A ATP5F1B IMPDH1 RPS15A PSMD3 HMGN4 LRRC8C TERF2IP CCAR1 HSPA13 FAM120AOS PPP2R5A TVP23B IRAK4 JPT1 ALDOA B3GAT3 METTL9 DYNLL2 ZSWIM8 BCL2L13 CTNNB1 MXD1 H3C10 SMAD3 SHKBP1 ARL15 TENT4B SERTAD3 DECR1 MRTO4 DRG2 ZNF644 RUFY2 ZNF786 LUC7L2 IQCN CYB561D1 OTX1 H2AC6 ZNF460 PPP2R5B ESYT2 B9D1 SDF4 INO80B AGK HNRNPDL MYCL RNF14 USP48 ADPRS AKIRIN1 HROB C8orf44-SGK3 CTDSPL2 THAP6 POM121C RAB32 ZNF226 UNC13D UFSP2 NOL9 RCC1L HNRNPH1 GNG10 KBTBD4 PICALM RNPEP ZSCAN30 PIGZ HIRIP3 PHF3 SGK1 CBFA2T3 DNAJC16 CBFB ACP5 DYNC1LI2 XRCC3 RPL32 PARL AMPD2 ALG2 H2AC7 TK2 TAF10 DYNLL1 EEF2 P4HB INPPL1 H6PD ARID1A TAF6 ATP5MC1 NDUFS7 ZNF8 IQSEC1 TSR3 RCC1 PHIP CBLB CAMTA2 TMEM250 MRPS14 ACAT2 CFAP20 ADAM10 SPIDR CHST11 UVSSA NFYC RNF19B SF3B3 EIF4E PPP1R37 PCCB MAPK8IP3 LRP12 EIF1 POLR3A DUSP10 TMBIM1 SURF6 DGKA PEAK1 TGFB1 CBX2 TTC13 DVL2 CPED1 RAB27A SUPT5H APOC1 HEATR5A SLC25A22 NSUN4 CCDC124 ANP32E P3H1 ZNF408 NCOA7 TMEM223 EID2 PSEN2 WDR62 KLF6 ZNF3 CSTF2T ICE1 JUN AHCYL1 NFKBIZ LPXN NR1H2 PARK7 CETN3 TNRC6B KAT2B FDFT1 NHSL3 KDELR1 VCPKMT C14orf119 AP3M1 NFYA VPS33B GTF2H5 ATRIP E2F3 ZNF770 UBE3C H2BC11 PMVK SPOCD1 DRAM1 POLG DNAJB6 PRKRA ZFAND1 DCTPP1 CDNF RPS13 TRIM28 MRPL50 ZNF276 SIRT7 XRCC4 CUTA MICAL1 CNOT8 KDELR2 WSB1 PTGES2 UAP1 SGPL1 NCAPG2 HNRNPA3 IL1R1 HDAC2 TUBA1C CTR9 HMG20A USP47 KMT2A RPP21 CREB1 COPS2 MARF1 MAP3K20 ARHGAP21 LOC102724594 SLC2A4 FASTKD4 EFHB RRM2B HNRNPR ATXN2 ODR4 C1QBP SDR39U1 H2BC5 MAPK1IP1L CDIPT ALDH9A1 SUDS3 FBXO11 ALG3 ZNF41 SRSF2 ZC3HAV1 SLC25A32 CAPG SNU13 ACADM EIF5B ANO8 NSD2 MAML1 SERPINB9 SLC75A1 TRAF6 FPGS GINS2 PCMTD1 SMG5 CEPT1 XRN1 POLR3GL NDOR1 ADGRF3 ATF3 RAB2A MED13 SPRY4 PRMT3 OTUD3 AP4E1 SRP72 NDUFAF4 RHBDD3 TTC3 RAD9A LSM11 SHMT2 LRPAP1 BUD31 SRRM2 AGPS POP7 RSU1 TSSC4 FAM228B RAP1A SPRTN FGD6 LIPT1 RPP25L IDH1 OPA1 H3-3A SCN9A WNK4 PLAG1 DNAJC27 COG2 CAV1 MPHOSPH9 MAPK7 SPTAN1 IRF2BP1 RPL35A NHLRC2 PLEC HSPB1 MAP3K6 PPT2 AKR7A2 MIA2 NEU1 TEX261 FSBP MZT2A SERINC5 MED26 DCAF6 DAP3 CWC25 SRCIN1 MAFB ZKSCAN2 PAXBP1 ZNF554 H2BC12 ZRANB3 IMPDH2 GAA TCF3 ITGB1BP1 SACK1D ANKRD28 PRPF38B HEPACAM2 IL10RB RAB9A RERE HNRNPH3 RNF225 DDX59 CD37 RPP40 ANXA5 POLR2A MGAT1 CACNB3 ATG16L2 ARL6IP6 ATG13 TEC SLC25A40 TBCB CFAP298 H2AC11 UBQLN4 SNAP47 STXBP5 HCFC2 HSF1 RPL6 CDKN2AIP RGL2 ZSCAN26 R3HCC1 KCTD20 PEX10 EDEM1 OAZ1 DPP7 HMGA1 INTS6 LHFPL5 FSAF1 ZNF518A EIF5 PDHX ABCA7 STRIP2 SLC16A1 POLR3C RSPRY1 RPS20 MED16 ZFTRAF1 RNF187 PTGES3 TSC2 EDEM2 AHI1 GPR108 GABBR1 MINDY2 ZNF791 H2AC15 HMBS ARFGEF2 UQCRC2 MXD4 CXCL3 ANKS3 FBXW2 UBE2D3 DNMT3A ICAM5 KAZN FBXL8 CR2 SESN1 DDX55 NOP53 SMIM13 PPOX FAM133B MAP4 FLT3LG TBC1D14 CLASP2 ZNF668 MRPL24 PGM2L1 CBX4 VPS4A NDUFS6 OXR1 ACYP1 FDXR MNAT1 BAG2 ASPM ENOPH1 NUDT18 CDKN2C INKA2 ZFAND5 AAAS HEXIM2 SLC25A12 SMARCE1 ETFB PITRM1 RAB11A RPL13 TFRC GRSF1 SH2B3 GABARAP IFNGR1 GPR176 THRAP3 ELOC ADPGK SLC12A2 CXXC5 TRMT61B HNRNPA2B1 ANAPC7 PRRT2 SLC29A1 FAM168B WARS2 TRIP13 AFF1 NAMPT C6orf136 SNRPA1 SMIM12 PURB SYNJ2 SF3B1 EMC2 RAI14 CERCAM ABCB8 POLR1A AHCYL2 KMT5B TMEM87A TMEM200B SMARCD1 GEMIN7 BPGM SLC25A51 GCHFR RBM23 COA8 ABO ARHGAP22 ALKBH4 COPE ANKRD13C TMEM150A ZNF23 SNX21 ACAD9 COXFA4 ATAD1 USP22 PDCD6 PROSER2 TBCC ZBTB17 ZNF511 GART TNFAIP3 GPN3 TMEM135 ZDHHC12 PURG NCOA6 WWP2 ARL8B AKAP10 QRICH1 ZNF324 PPIL4 TAF9 EPS15 SMTN RPL34 C1orf50 IRF1 DIPK2A PUS10 SELENOF ELF2 FAM117A MED4 CYP3A5 RARS2 POLR3B BRD8 KLLN GOLGA1 CRBN TCP11L2 MCM7 RHBDD1 YTHDF2 PLEKHJ1 PINX1 SRRM1 WDR91 SOS2 SYNRG SEC24B RAD54B ZC3H4 CCNI DNAJC25 ADAM17 MEX3B C2orf68 PAN2 DVL1 CALU IFT80 DMXL2 DFFA ENSA CD151 STRADA APPBP2 UVRAG RING1 LENG8 FYCO1 KCNJ11 MRPS18B ORC3 STRN ZNF687 DPH7 USP45 RPS2 EIF4E2 NUP155 RUNX1 ANAPC15 PHF12 LTBP1 UBR4 SNRPG ZDHHC3 TNIP1 DNAJC28 CYREN JADE1 ZC3H18 PPM1H MRPL20 SRSF6 CDKN2D MRPL1 CCT4 LBH THOC2 LIPT2 POLR1H ZNF799 ING2 SHOC2 SAAL1 PRDX1 MPC2 PCNT TMED2 UGGT1 JARID2 FBXO15 CKAP2L RNPS1 DESI2 GPAA1 CCDC34 ECD IFRD1 FADS1 PDIK1L ASPSCR1 ELP5 CUX1 IDH3B PPP1R15B MED18 MYL12B GPATCH3 PREPL TEFM ZNF655 RWDD3 ERCC1 CHCHD4 C4orf46 TMOD3 TBCD PPP2CB PIGY ANKRD39 RAB1B YY1AP1 NDUFB9 AFF4 DCPH1 CARMIL1 RANBP2 EIF4A3 HADHA FBXO4 MED9 RPS27 CSTF1 NRF1 ORAI1 LANCL1 RAB3GAP2 ATP1A1 BRD9 RRAS2 GABRE ACTB SLC25A16 RPL7A KPNA5 ABL2 ANAPC10 PUM1 SPRED2 IQGAP2 SOS1 NUCKS1 OSBPL6 BAX CCPG1 PEX11B GJC2 CCND3 KMT2B ZMPSTE24 XPC KIF1B MIB2 PABPC1 ZNF76 C11orf21 TRIM3 POMT2 CTDNEP1 RHOBTB3 METTL25 P4HA1 NEK9 BRAP DGAT1 RPL36AL RPS21 METTL21A CERT1 XYLB CEP76 GCAT CENPS CCDC6 FSCN1 PIP4K2B CLOCK FBXO6 PLK4 HEYL OXLD1 JUND DYRK1A RBM45 POLDIP3 RAPGEF6 UBA6 CBL RABGEF1 LRRC8A LRRC61 RHOB NFE2L1 MAT2A TCP1 WASF2 PFN1 TOB2 SIRT1 ZNF165 AZIN1 ZRANB2 RPRD1B H2AZ1 MTMR9 MBOAT2 TEPSIN GTF3C5 CCNL2 ZNF598 ZFAND3 FOXJ2 SPAG9 RBPJ DAP LAMP1 RHOT2 ARHGDIA SCRIB SART1 MOV10 TRAPPC6B ADK C6orf52 RCN2 ARIH1 YME1L1 WDR83 CALM1 FAM53A CIAO1 PRPF18 NELFA ITPRID2 FOXO3 JOSD1 RPL15 CACTIN KIAA0513 MGAT2 RBM10 SH3BP5 MCRIP1 ALDH1A2 PIGF BABAM2 XPO1 CHMP6 POLR3E PSMG1 BTF3L4 GCFC2 MRPL58
Column: pone.0193126.s001.xlsx-NF90_NF110_promoters-Gene_Name

Genes (318): MED15 ANKRD61 ARHGAP27 TUBA1C AGPAT1 H3C10 GALR3 VEGFA EPHB4 NCOA4 ZBTB7B POLR3GL USP15 MRPS14 SLAMF6 PTPRCAP KIF14 RHOF PRR7 DDI2 RPS24 VAPA DNAJB11 FXYD3 CASP2 IER2 LYL1 OAZ1 RING1 CDK9 ZNF219 RILP SACK1E HOXB9 TP53INP2 GSTP1 MYC NANS TFRC KLF10 CUL7 IRF2BP1 ATF4 PI16 EIF3J MCCD1 PPP1R15B ALDOA SMIM29 RUSC1 PRELID1 ARFGAP2 HNRNPA2B1 HMGN1 GPN2 TM7SF2 SLC29A1 ULK3 CCNL1 ZNF34 BEND7 MRPL53 ARFIP2 DUS1L PTGER1 CHCHD10 FAM131A RPL9 EIF1 ARL6IP4 H2AC7 PRPF38B GPR3 UBC RPL36AL ACTG1 PEX39 FAM174C LRRC14 VILL UBE2S MAP1LC3B DONSON GINS2 NELFE COMTD1 TMEM35B DLX2 FTH1 IQCC H2AC21 POLR2L BAZ2A CYC1 CCDC85B GOSR2 SFPQ PFN1 SQSTM1 TMSB4X GPR137 JTB SPSB2 TXNIP BRD2 C10orf105 CXCL2 H2BC26 MSMO1 XBP1 H3-3B ZDHHC8 BTBD19 CPSF1 H2BC6 MAT2A CELSR2 UQCRH CD69 RPL19 PMF1-BGLAP LATS1 STMN1 RPS21 H2BC5 H4C8 PABPN1 HEATR9 PAGR1 SRSF3 DAPK3 HSD17B8 RNF145 RCE1 SERTAD3 JUNB H3C7 PRKCG VWA7 ARHGDIA NHSL3 RPS7 PKN3 KHK JUND GDF9 PDIK1L SUMF2 HBQ1 RSKR MYCL RBM15B MAML2 JPT2 OARD1 ID3 RPS13 CCNDBP1 FCGR1A HBP1 TMEM134 CBR3 TRAPPC14 PTMA ECH1 H2AC6 PRKAG1 EGR1 PBX2 BRF2 TMEM200B PNKD GHRL TBCC H4C5 CLCC1 DDX39A SPEN UBALD2 KRT8 ALOXE3 HNRNPDL FLOT2 TIMM13 RAN GNAI3 RPL11 NFS1 H2AC17 GCN1 INSIG1 MIF HEXIM1 PPP1R15A SRSF9 LRRC73 SNAPIN H2AC14 DDX5 MRPL4 MORF4L2 AMH SLC38A2 SLC35B2 RPS29 UCKL1 ACTB CAPN2 CACFD1 DCLRE1B PHF2 GNB2 PDCD2 C20orf144 PPP1R35 SRP9 P2RY11 LYPLA2 TEDDM1 TUBA1B ENPP7 H2AC11 RPS9 RPL36 EHBP1L1 RPL5 TIMELESS SEMA4A C19orf81 ARID1B UROD RPL15 VARS2 SMIM1 C1orf116 TMEM191C NAT10 NME3 DRC7 DPM3 FADS1 RHOC ARRDC3 AKAP8 TOMM6 NUP160 UBB GGTLC2 MAML1 NDST2 CIRBP EIF4EBP3 MRC2 DYRK1B RPP25 HKDC1 DDX6 APOE ELOB TMSB10 ZBTB11 PNRC2 CHMP4A MYL6 STAT2 TARS1 GATD1 H2BC11 GPR84 ABHD17A H4C12 BRICD5 HCN2 H2BC8 STAT5A DRC9 RAVER1 RPL6 SNAI1 CCNA2 GTPBP2 PTPN23 TNIP1 KLHL41 EI24 GANAB SPATA46 HCFC1 OPN1SW LDLR POFUT4 GADD45A PPOX H4C2 VMP1 PRDX6 ARF1 MTERF2 PSD C8orf82 SLC1A5 FTL NEU1 BMP1 H1-2 NUDT4 WEE1 NRTN AJUBA REEP4 H4C11 CAD SOD1 RPS16 SBNO1 WDR38 PSMG3 HNRNPF
Column: pone.0193126.s001.xlsx-NF90_NF110_TTS-Nearest_Ensembl

Genes (304): POFUT4 FAM174C ENPP7 PPOX C20orf144 HMGN1 CHCHD10 NUP160 H4C11 SRP9 CBR3 MAT2A H2AC17 RUSC1 RING1 PRPF38B RPS13 HCN2 UCKL1 PRDX6 SPSB2 STMN1 VEGFA RPL36 SFPQ ARRDC3 PNKD DDX6 SCO2 TMSB4X TXNIP FTH1 AJUBA ACTG1 NFS1 H1-2 STAT2 REEP4 ARFIP2 H3C2 LATS1 TMEM35B H2AC6 CD69 PDCD2 ACTB PFN1 DNAJB11 RAN CIRBP DDI2 PRR7 ZNF219 PHF2 PDIK1L PKN3 RPS29 PSMG3 SPEN SMIM1 GOSR2 PAGR1 ZBTB11 ATF4 ECH1 TARS1 NEU1 KHK C8orf82 KIF14 RPL6 TOMM6 CCDC85B H2AC7 HSD17B8 UBE2S DONSON TMEM134 TFRC ZDHHC8 TP53INP2 HNRNPA2B1 SUMF2 MRC2 EI24 COMTD1 H2BC5 JTB NUDT4 H3C10 MAML1 GGTLC2 NME3 IER2 PPP1R15A KLF10 GNB2 DYRK1B RPP25 PPP1R15B PSD VILL TM7SF2 UQCRH RPS9 RSKR MED15 ANKRD61 UROD GINS2 H4C8 HBQ1 C1orf116 GTPBP2 RPS24 H2BC11 HOXB9 H2AC14 GPR3 KLHL41 RAVER1 INSIG1 HEXIM1 NRTN JUND H3C7 GDF9 BAZ2A FCGR1A APOE RPL5 MORF4L2 PTGER1 DAPK3 PRELID1 MIF PRKAG1 MRPL53 STAT5A PNRC2 EIF4EBP3 TEDDM1 NHSL3 AMH CYC1 HNRNPDL TNIP1 MRPS14 PI16 CDK9 SEMA4A ARHGAP27 GADD45A NCOA4 GSTP1 SQSTM1 CCNA2 IRF2BP1 OAZ1 HEATR9 SLC29A1 GPR84 TMEM191C JUNB OARD1 RPS21 CCNL1 ELOB CASP2 TUBA1B TBCC BEND7 ARID1B MCCD1 DRC9 GPR137 RPL9 TUBA1C MAML2 LRRC73 MYC CAD LYPLA2 VARS2 H3-3B CCNDBP1 SRSF9 XBP1 ID3 SACK1E ARL6IP4 DRC7 RPL15 SERTAD3 CELSR2 TMSB10 POLR2L FTL ABHD17A NDST2 IQCC CAPN2 PMF1-BGLAP SNAPIN BTBD19 LYL1 RPL19 P2RY11 MYL6 EIF1 WDR38 EPHB4 PEX39 ARFGAP2 BMP1 RNF145 RPL11 H2BC26 SLC1A5 ALDOA CLCC1 RBM15B RHOC ALOXE3 SPATA46 ARHGDIA GHRL GCN1 PABPN1 GNAI3 RPS7 SLAMF6 BRD2 UBC ULK3 NANS GALR3 WEE1 BRICD5 DPM3 MSMO1 NAT10 MTERF2 CUL7 SNAI1 LRRC14 ZNF34 TMEM200B PTPN23 GANAB H4C2 MYCL SLC38A2 GATD1 RCE1 UBB C19orf81 H4C5 TRAPPC14 CHMP4A AKAP8 EGR1 VWA7 PBX2 H2AC21 DCLRE1B ZBTB7B SMIM29 HNRNPF BRF2 C10orf105 RILP PRKCG DDX39A EIF3J TIMELESS RHOF HCFC1 PPP1R35 PTPRCAP FAM131A UBALD2 HBP1 DUS1L VAPA TIMM13 SOD1 H2AC11 RPS16 RPL36AL GPN2 CACFD1 FLOT2 POLR3GL MAP1LC3B EHBP1L1 MRPL4 CXCL2 H4C12 SRSF3 OPN1SW HKDC1 KRT8 DLX2
Column: pone.0193126.s001.xlsx-NF90_NF110_TTS-Gene_Name

Genes (952): XCR1 ZNF347 KAT2B C16orf54 KRT80 CDC42SE2 TEF AMER3 TRIM71 MTMR14 ATP6V1F ENSA PRDM7 SPDEF TRMO EIF4E CHAC1 RPS16 CCDC83 SEC24C CSF2 ENO1 NPL TOR1AIP1 GRPEL1 SACK1A H2BC6 NSFL1C PLLP TRIM55 KRT19 RBM38 FOSB DDIT4 MARF1 ZNF689 ARF1 RFX7 IFNAR1 FOXJ2 PTPRJ TNRC6C ANKRD28 CDK18 KIF2C VEGFA OR51B4 GC ADAMTS9 NANS ARL8B ATF3 ADTRP HNRNPA3 HSD17B4 KLF16 TMEM176B ZFP90 CEACAM5 NEU1 EDN2 PICALM BCOR GNL3L ACBD3 MCU DHRS9 EBLN2 VAPA PRKD3 AURKAIP1 SNX14 GLOD5 NR2F2 CCM2 NPAS1 GP6 TAB2 GRAPL SPATS2 SEMA3D CHAF1B ANKRD55 CHN1 RAMP3 ATF7IP2 CBFA2T3 NFYB ASAP2 RPL37A RNF19B PRSS22 TUBB2A H2BC11 IRAK2 EPHB4 PIM1 H4C8 MT1X KIFBP SNX33 RASGEF1B LYZL2 KLF4 BPTF OR2B2 CRCP FBN3 EVA1C SKI ATXN3 EDA2R MESP1 OSCP1 CD320 ILF2 SEMA6B GADD45B SLAIN2 NXF3 UBALD1 H3-3A GYPC DNAJB6 IYD NECTIN1 PAAF1 SH2B3 ZFP36L1 CDC7 UCK2 SLC26A3 BDH1 SEPHS1 IRF2BP2 CISH SHC4 RAB31 ARHGDIA ZFAND3 MMP14 GDF11 TRANK1 PTPN23 WSB1 VMP1 MED13 ASIC4 C7orf33 H1-2 PLXDC1 RIC3 PLEKHH3 F11R DNAJB12 PAQR7 CTPS1 ZNF273 FH PHF13 ZNF846 TMEM40 DNAJC12 H1-0 ZNF184 ZSWIM9 FGFR3 STK40 CAPN13 H2AC6 MGAT1 SMIM12 OR6S1 SRRM3 PRDM8 SNTB2 RPL38 C6orf62 COX7C NKAIN1 PSMA3 CSTB RAB4A ANO10 PIK3CG MBOAT1 GLYAT MATN4 CDK13 GPD2 SRPK2 YY1 RCSD1 TFCP2L1 ALOX5AP ZNF629 RGS9 CDH16 NFASC URI1 TRIM29 MAB21L3 ZC3HAV1 PPIA BSDC1 SSR1 RPN1 SLC17A7 PAIP2 TRIM69 FBXO5 H2BC4 RUMY2 TUBB8 OR11G2 LIPC UQCC6 RGPD1 DRC1 RBM15 ZNF395 PLVAP RAB3GAP2 MAP3K14 DDX43 HHEX RPS6KA1 ZFYVE1 WDR1 PIK3CB ZC3HAV1L IL36A RD3 HMGN4 NDUFV2 CDC42BPA NDUFAB1 LMO2 CDKN2C GGTLC2 COCH WNT4 CFAP144 GADD45A SLC19A1 SYNJ2 CTSB NAPSA PRMT2IP FBRSL1 NEDD9 CHD7 CRADD PTGFRN NABP1 SPMIP3 EDARADD FRS3 RHOBTB3 TMEM191C RREB1 ALDH1A1 ACSM6 AHCY DCP1A WIPI2 ARID5B OAZ1 HBE1 KCTD13 PDHX SMCO1 LTF CLPB BIRC2 DYNC2I1 MPND SYPL1 BTG2 LBH NUDT5 SPTB MYBL2 SELENOP NENF PSMB1 CHI3L2 SKIDA1 METTL2B MORF4L1 ERCC1 CPA2 PRP4K SP6 PGRMC2 TMTC2 BAMBI RLF PSEN2 CNTF FCGR3B SERINC5 CELSR2 RBSN DUSP14 CSNK1A1 GOLIM4 CHST5 UBE2I OR9A2 ZNF777 GCLC SLC3A2 PABPN1 SLC25A37 UPF3A SSMEM1 MBNL1 FAM76B RPS6KC1 SLURP1 TNIK KRT78 CHD8 ARL15 ATXN2L CLK1 MYL10 SPOCD1 TSSC4 N4BP3 NEK2 ZNF322 DNAJB1 TMEM242 LTBP4 YPEL2 HSD11B1L ARL4A CCDC88B USP45 GOLGA8B CD70 IGF2BP3 CCDC6 CAP1 SLC4A1 PCED1B SERTAD1 C20orf144 DNAJA2 SLC6A9 TRIM7 NCOA1 SOS1 DYRK3 FLYWCH1 CWC27 RPL23 NADK SMIM3 RAD23B PPCDC OR2B6 SUOX TUBB4A TUBB2B ITGB1 USP34 HECW1 PRSS16 SURF6 OR1J1 ESYT2 STC2 CALML6 FOXN2 PDSS1 PCDH1 FCHSD2 GPR161 VPS13D C6orf52 UBE2H ACVR1 SRSF11 THOC2 SFRP5 IPO7 HTRA3 ZNF77 SPRY1 TIPE1 AGPAT3 SLFN14 MTPAP SERTAD2 RBFOX2 HOOK2 ZNF627 NEURL4 SMARCC2 NPTX1 TRAPPC9 RNF144A LOC102725191 FGF1 ZBTB35 PLEKHF2 ATAD3A THRB COX4I2 PTTG1IP KRT8 CCL25 HERPUD1 DIPK2A ABT1 PTMA TMEM87B EPS15 MOG CTDSP2 PTP4A2 ANKLE2 ELFN1 KLHDC7A RNH1 PP2D1 KAZN CLSPN KIFAP3 PARK7 ZFAT TMEM167B IRGC GLIS1 MNDA PDP2 RS1 LAPTM5 SYDE2 WSCD2 IRF1 COL9A1 PRAM1 SGCA PHF21A IL23A HMOX1 CTNNA3 SLC23A2 DAGLB IL20 DENND4A SREBF1 ZNF205 C5AR1 GMPR FAM161A BST2 OR1F1 TFG LRP2 TENT4A DAND5 PRPH QSOX1 KCNE2 CRYBA4 PRKAR2B AQP9 CD55 ZFPM2 SSBP3 RTF1 H4C4 CLPX HAAO PARD6B SEPTIN5 GPR37L1 RGS18 GIGYF1 WIPF3 H4C11 SMIM30 CD46 KEAP1 HSPA6 TOM1L1 AMN1 YTHDF2 SLC45A3 MSI2 MYOZ1 TMCO2 LHFPL2 GPX5 GBX1 MYLIP SYF2 LRRC37A3 PER1 CBS IDH2 CLTCL1 UGT2B10 LDLRAP1 SNX10 ADCYAP1 PDIK1L PTPRH EXOSC9 OTUD3 GRAMD4 GNGT2 INSIG1 ASPHD2 PARP16 TFRC NLRP2 HSPB1 AAAS HSP90AB1 CLDN24 ELF4 ID3 IL10 DUS1L BBC3 TMIGD1 KIF13A TM4SF19 VNN2 PIGZ PEX39 ZMYM4 FBXO11 ZNF778 PTPRF PRR14 RPL9 EPB41 RNF182 AZIN1 CSRP1 ABTB2 FKBPL FCGR2A SSBP2 KLF6 TCF3 SNAPC4 MAP2K3 PLA2G12B CDH23 ZNF81 IGF2BP1 USP6NL CNN1 SLC37A3 GUK1 GOLGA4 SIRT4 LDLRAD1 ZRANB1 SERBP1 SUSD1 ACTR2 SDC3 PUM1 SAGE1 TLE3 ZKSCAN7 USO1 MOCS1 STT3B TSPAN5 IFNGR2 FTH1 AGPAT2 CLDN14 ALDOB NPAS4 TRIM25 THEMIS2 MCHR1 TAL2 MTFR2 GAPVD1 RFX2 INPPL1 SPMIP2 H1-3 CBX5 MYL6B CFAP126 PLPP2 ZDHHC8 EEF2K ANKRD46 HYCC1 H2BC7 HIVEP1 EEIG2 UQCR10 HSD17B12 GABRR2 GLDC WAS OR4D9 UQCRHL RARRES1 GORASP2 MADCAM1 B3GNT2 IFNL2 LIF RC3H1 SLC30A1 HLA-E NAMPT SIGLEC6 H4C2 KDM4C CCNL1 TRIM33 EIF1 FAT1 VWA5A RNF4 MAPKAPK2 BTN3A2 TRA2B NPY4R COBL TADA1 SOSTDC1 SEMA4A KMT2D ZNF385C BAHCC1 CCDC91 DNAJB11 CHD6 ZBTB7B EEF1A1 AGO3 ST3GAL4 ABO RAP2B EGR1 MCEE RANBP3L PHLDA2 SNX27 UBE2S WDR74 STING1 BOLA3 POM121L2 HES4 ACTB KRTAP5-6 ITGA2B SOCS1 CELF5 DNAJC22 SPACDR ACKR5 SECTM1 RAB29 CYTL1 RASSF10 XPO1 ADAMTSL5 ARL17A HES7 ACHE GNAZ MTDH SNX6 VPREB1 WASL CIBAR2 TMEM263 SLC5A11 DUS3L CFAP70 LBR PRXL2C WEE1 KDM8 HMGN2 CDR2L GSTP1 DNAAF10 GPX3 XPR1 SNAI1 HNRNPA2B1 SSBP4 PLAC8L1 TCF4 ASIC1 MTPN CXXC5 HS6ST1 NTMT1 CUL1 EPOP CCT8L2 REPIN1 ISL2 MKNK2 ATXN2 LRRC10 SMARCD3 TUBA1A HVCN1 TOB1 PLPPR3 HNRNPF METTL4 SCAF11 ACTG1 KIAA2013 KRABD3 RNF225 TGIF1 CNTNAP2 PLCG2 HPCAL4 MBD6 WNT11 GRIN1 SLC19A2 SUCO RGS12 KIF11 GSE1 COMMD7 DLD ACER2 KRAS KCMF1 ASAH2 KIF2A SCN4B FAM89A RTP3 OR52N2 HSPA13 TXLNG BCAT1 OXTR OR10V1 ZSCAN23 GRB7 FBRS OR10AD1 CAV2 DNAJA3 CLSTN1 HHIPL2 KLF9 SSTR4 MDM4 TMEM114 IL15 GRHPR ELOVL5 SPRR2A PHC1 ZNF683 JARID2 DMXL2 ZNF692 HMGCL TLK1 CABCOCO1 SP1 OR2V2 GOLGA6L7 PLEKHG2 DDR1 MLPH CRISP1 CDC42EP1 FAM181B GPX6 PIGV VMA22 FAM171A1 OR2C1 SUMO3 TFAP2B UCP2 COTL1 COXFA4 TRIM67 MUC20 ST8SIA6 CLDN9 TNK2 CPN2 ANP32B TRIM24 C19orf25 TCP10L MIER3 LRP12 H1-1 SCARB1 TEDDM1 SLC27A1 ATP5MC2 RTN4 NEMF IER5 BBS12 CLRN1 PRELID2 MRPL48 ZNF786 RESF1 AVPR2 DCTD OR2AT4 CHST2 PRKAB1 PIK3R3 PATL1 NPPB MSRB2 CREB3L1 ANKRD53 OTUD4 SF3A3 TNRC18 TCEANC FOS PSKH2 ESYT1 ANXA9 CD34 TMEM270 ZNF648 GALNT5 SPC24 PTGIS ASH2L H2AC15 USP36 MCAM RTP4 RAB11A ZNF775 ZNF148 MDGA1 FAM110A MT1HL1 HS3ST6 SERTAD3 BCKDK SETMAR CMBL SRSF4 RNASE12 ECHDC3 ATP2A2 PRKAA1 DUSP8 HNRNPK GRAP PPP1R15A WDR18 NUMBL RAN KLHL27 KIF5B OPN1SW FMNL1 RELN SASH1 ZBTB8B THUMPD1 ZNF804B TRIM11 C11orf24 NFIA EBLN1 H2AC14 SOX6 ELOVL6 HOXC8 TMEM200B LASP1 RRAGC ZBTB38 ADGRF1 STX11 TPTE PPDPF MPZL1 NMS ALDH1A2 DCAKD CCDC71L FAM8A1 DYRK1A NET1 PROC NAF1 MSANTD3 JMJD1C ZNF343 NAB2 BCL9L PIK3CD GPR3 GDF15 AMPD2 ADAMTSL4 MSI1 PIK3C2A IGLL5 PSKH1 LRRC8D RNF130 FCGR3A MRPL15 GCNT2 SNX9 NR4A2 ZNF280B SARAF RNF223 ETV3 COX20 H2BC8 PEX5 HSBP1 PSMG4 CIDEC MICALL2 PTPN1 CD59 RAD51AP2 ZNF800 DRAM1
Column: pone.0193126.s001.xlsx-NF90_NF110_intergenic-Nearest_Ensembl

Paper: PMC5873942 (part 2 of 4)
